Source: Rummagene, which extracts columns of genes from supplementary tables. Genes are given as human symbols even where the study used another organism, and not in the table's order.

Genes (7): TFAM FASN BCAT2 CPT1B TP53 PRKAB1 ACOX1
Column: v1.xml-TABLE_4_--mRNA

Paper: PMC11801180
